Paper: PMC8391191
Source: Rummagene, which extracts columns of genes from supplementary tables. Genes are given as human symbols even where the study used another organism, and not in the table's order.

Column: genes-12-01163.nxml--Candidate_Gene_BTA
Caption: 47 was found on BTA 25. We identified nine potential candidate genes for SCS (**Table 3**)  Potential candidate genes related to the identified sequence variants (SVs) significantly associated with the udder health indicator trait somatic cell score (SCS) and with the metabolic health and stability indicator trait fat-to-protein ratio (FPR) in DSNKRTAP24-1CLDN8SENP6NUP214FAM78ARAPGEF1NOL4LRANBP9RBFOX1GRM1ENSBTAG00000054755VWA8ENSBTAG00000053271AKAP11ENSBTAG00000054668ANGPT4HM13BPIFB4BPIFA2ABPIFA2BENSBTAG00000031373CNBD2TTPALSLC13A3ENSBTAG00000049618GINS4GPAT4THRB
Genes (12): SMAD4 MALT1 PLCB1 PTK2 CLDN8 GRM1 CD226 BMPR1B ADCY1 PHLPP1 ACVR1C ANGPT4
